Paper: PMC8170587
Source: Rummagene, which extracts columns of genes from supplementary tables. Genes are given as human symbols even where the study used another organism, and not in the table's order.

Column: v1.xml-TABLE_1-Gene
Genes (9): ACSM4, CLEC4M, FBLN7, LPO, NPEPPS, P2RY2, PPM1M, SLC19A1, TRAPPC8
